Gene lists read by software from the paper's tables and supplementary files (Rummagene). Names were converted to human gene symbols, whatever the organism studied; row order is not kept.

Genes (308): A2ML1, ABCB11, ABRAXAS1, ACD, ACTRT1, ADA, AIP, AKT1, ALK, ANKRD26, APC, ARID5B, ARMC5, ASXL1, ATG2B, ATM, ATR, AXIN2, BAP1, BARD1, BLM, BMPR1A, BRAF, BRCA1, BRCA2, BRF1, BRIP1, BUB1B, BUB3, CABLES1, CASP9, CBL, CDC73, CDH1, CDH23, CDK4, CDKN1A, CDKN1B, CDKN1C, CDKN2A, CDKN2B, CEBPA, CEP57, CHEK2, CIP2A, COL7A1, CREBBP, CTC1, CTNNA1, CTNNB1, CTR9, CYLD, DDB2, DDX41, DHCR7, DHX34, DICER1, DIS3L2, DKC1, DNAJC21, DNMT3A, DOCK8, EDC4, EFL1, EGFR, ELANE, EP300, EPCAM, ERBB2, ERCC1, ERCC2, ERCC3, ERCC4, ERCC5, ERCC6, ERCC6L2, ERCC8, ETV6, EXO1, EXT1, EXT2, EZH2, FAH, FAN1, FANCA, FANCB, FANCC, FANCD2, FANCE, FANCF, FANCG, FANCI, FANCL, FANCM, FAS, FBXW7, FGFR2, FGFR3, FH, FLCN, FMR1, FOCAD, G6PC3, GAB2, GATA1, GATA2, GATA3, GBA1, GFI1, GJB2, GLI3, GNA11, GNAQ, GNAS, GPC3, GPR101, GPR161, GREM1, GSKIP, HABP2, HAX1, HFE, HMBS, HNF1A, HOXB13, HRAS, IKZF1, INHA, INHBA, IPMK, ITK, KDM1A, KDM3B, KIF1B, KIT, KLLN, KRAS, L2HGDH, LIG4, LZTR1, MAD2L2, MAP2K1, MAP2K2, MAX, MBD4, MC1R, MDH2, MECOM, MEN1, MET, MITF, MLH1, MLH3, MRE11, MSH2, MSH3, MSH6, MTAP, MUTYH, NAF1, NBN, NDRG4, NF1, NF2, NFATC4, NFIX, NHP2, NOP10, NPM1, NRAS, NSD1, NTHL1, NTRK1, NYNRIN, PALB2, PARN, PAX5, PDCD4, PDGFRA, PDGFRB, PHOX2B, PIK3CA, PIP4K2A, PMS1, PMS2, POLD1, POLE, POLH, POT1, POU6F2, PPM1D, PRF1, PRKAR1A, PRSS1, PTCH1, PTCH2, PTEN, PTPN11, PTPN12, RAD50, RAD51, RAD51B, RAD51C, RAD51D, RAF1, RASA2, RB1, RBBP6, RECQL, RECQL4, REST, RET, RFWD3, RHBDF2, RINT1, RIT1, RNF43, RPL10, RPL10A, RPL11, RPL15, RPL19, RPL23, RPL26, RPL27, RPL3, RPL31, RPL34, RPL35A, RPL36, RPL5, RPLP0, RPS10, RPS11, RPS15, RPS17, RPS19, RPS20, RPS24, RPS26, RPS27, RPS27A, RPS28, RPS29, RPS7, RRAS, RTEL1, RUNX1, SAMD9, SAMD9L, SBDS, SDHA, SDHAF2, SDHB, SDHC, SDHD, SEC23B, SETBP1, SFTPA1, SH2B3, SH2D1A, SHOC2, SLC25A11, SLX4, SMAD4, SMARCA2, SMARCA4, SMARCB1, SMARCE1, SMO, SOS1, SOS2, SPINK1, SPRED1, SRP72, SRY, STAT3, STK11, STN1, SUFU, TERF2IP, TERT, TFAP2A, TGFBR1, TINF2, TMEM127, TNFRSF13B, TP53, TP53AIP1, TRIM28, TRIM37, TRIP13, TSC1, TSC2, TSR2, UBE2T, UROD, USB1, VHL, VPS13C, WAS, WRAP53, WRN, WT1, XPA, XPC, XRCC2, XRCC3
Column: pgen.1009231.s001.xlsx-Gene_panel-Hereditary_cancer_gene_panel_v2_0
Caption: were filtered for PVs in the 59 ACMG ‘actionable’ genes and 314 cancer genes (**S1 Data**)  Gene panel and List of Variants of Unknown Significance (VUS).Gene panel outlining the 314 genes examined in each patient included in this study. List outlining all the VUS (CADD-PHRED score >20 and allele frequency <1%) found in the patients included in this study.(XLSX)  Click here for additional data file

Genes (189): A2ML1, ABCB11, ADA, AIP, ALK, ANKRD26, APC, ARID5B, ASXL1, ATG2B, ATM, ATP7B, ATR, BLM, BRCA1, BRCA2, BRF1, BUB1, CABLES1, CASP9, CBL, CDH1, CDH23, CDKN1A, CDKN2B, CEP57, CHEK2, COL3A1, COL7A1, CREBBP, CTC1, CTNNB1, CTR9, DDX41, DHCR7, DHX34, DICER1, DIS3L2, DKC1, DNAJC21, DNMT3A, DOCK8, EDC4, EFL1, EGFR, EP300, ERBB2, ERCC2, ERCC3, ERCC4, ERCC5, ERCC6, ERCC6L2, ERCC8, ETV6, EXO1, EXT2, FAH, FAN1, FANCA, FANCE, FANCF, FANCG, FANCI, FANCL, FH, FLCN, FOCAD, GAB2, GATA1, GATA2, GATA3, GJB2, GLI3, GNAS, GPR101, GPR161, GSKIP, HABP2, HAX1, HFE, HMBS, HNF1A, HRAS, IKZF1, INHBA, ITK, KDM3B, KIF1B, KIT, LIG4, MAD2L2, MAP2K2, MBD4, MC1R, MDH2, MECOM, MITF, MLH1, MLH3, MRE11, MSH2, MSH3, MSH6, MTAP, MUTYH, NBN, NDRG4, NF1, NF2, NFATC4, NHP2, NSD1, NTHL1, NYNRIN, PARN, PAX5, PDCD4, PDGFRA, PDGFRB, PHOX2B, PMS1, POLD1, POLE, POLH, POT1, POU6F2, PPM1D, PRF1, PTCH1, PTCH2, PTPN11, PTPN12, RAD50, RAD51B, RAD51C, RAD51D, RAF1, RB1, RBBP6, RECQL4, REST, RET, RFWD3, RHBDF2, RINT1, RNF43, RPL19, RPL27, RPL31, RPL5, RPS10, RPS11, RPS15, RPS19, RPS27, RPS27A, RRAS, RTEL1, RUNX1, SAMD9L, SBDS, SDHA, SEC23B, SETBP1, SH2B3, SH2D2A, SHOC2, SLX4, SMAD4, SMARCA2, SMARCA4, SMARCE1, SMO, SOS2, STK11, SUFU, TERT, TFAP2A, TGFBR1, TNFRSF13B, TP53AIP1, TRIM37, TSC1, TSC2, VPS13C, WRN, XRCC2, XRCC3
Column: pgen.1009231.s001.xlsx-VUS-RefSeq_Genes_105_Interim_v1_NCBI

Genes (7): ATG2B, CHEK2, DOCK8, POLE, RPS27, TNFRSF13B, VPS13C
Column: pgen.1009231.s001.xlsx-VUS-Unnamed_37

Genes (8): ATG2B, CHEK2, DOCK8, EFL1, POLE, RPS27, TNFRSF13B, VPS13C
Column: pgen.1009231.s001.xlsx-VUS-Unnamed_41

Paper: PMC7787686
